Gene lists read by software from the paper's tables and supplementary files (Rummagene). Names were converted to human gene symbols, whatever the organism studied; row order is not kept.

Genes (111): SSX1 COL6A6 NR4A1 FLNC CACNG4 PTPRR IL1A HOXA11 H3C8 MCM2 CNTFR PLA2G4E FGF5 EZH2 DUSP2 BMP2 TSPAN7 GDF6 IFNA2 SFRP4 H3C2 PKMYT1 FGF3 SPRY1 IFNG SOST ID4 WIF1 ANGPT1 WNT11 NGFR SFRP1 CAMK2B RET MAPT HELLS CACNA1G GLI1 PLA2G2A TNR NTRK2 TPO KLF4 NODAL DKK4 UBE2T PRL FGF2 IL24 LEP WNT16 FGF9 IL1R2 SOCS3 FGF16 H3C10 MCM4 PAX5 PAK5 RUNX1T1 TLX1 NOG ACVR1C IL5RA FANCA RXRG OSM IGF1 JUN GZMB WNT10B FGF14 DKK2 STAT1 IL13RA2 FGF23 PAX3 IFNA17 CCNA2 CCNE2 CCNB1 IL6 NR4A3 E2F1 LEFTY2 GRIN1 STMN1 IL12B MPL PLA2G5 IL23R ITGA7 HPGD RAD51 PLA2G3 H2AX SPP1 IL22RA1 COL4A3 FOS NTRK1 IFNA7 BMP6 MET SMAD9 MYB FGF19 COL11A1 PPP3R2 IL13 VEGFD
Column: 13058_2026_2365_MOESM1_ESM.docx-0-Gene

Genes (23): PKMYT1 HHEX CCNB1 MMP9 CCNE2 E2F1 LAMA3 GHR FANCA TSLP IL13RA2 PTTG2 RAD51 CCNA2 MET BMP5 CHAD UBE2T HGF PCK1 BRCA2 IFNA17 H3C2
Column: 13058_2026_2365_MOESM1_ESM.docx-1-Gene

Paper: PMC13746417
